Paper: PMC2226061
Source: Rummagene, which extracts columns of genes from supplementary tables. Genes are given as human symbols even where the study used another organism, and not in the table's order.

Column: 414_2007_182_MOESM1_ESM.doc-0-Blood-targeted_genes_1
Caption: RT-PCR primers for the genes amplified (DOC 79 kb)
Genes (22): ALOX5 ALOX5AP AQP9 ARHGAP26 BIN2 C5AR1 CASP1 CCR1 CCR2 CD36 CD93 GAPDH JAML KRT13 KRT4 KRT6A MNDA NCF2 PF4 PPL SPRR1A SPRR3
